Paper: PMC11560285
Gene lists read by software from the paper's tables and supplementary files (Rummagene). Names were converted to human gene symbols, whatever the organism studied; row order is not kept.

Column: v1.xml-Table_1-Antigen
Genes (8): CD274, CD68, CD8A, MLH1, MSH2, MSH6, MYC, PMS2
